Paper: PMC12715429
Source: Rummagene, which extracts columns of genes from supplementary tables. Genes are given as human symbols even where the study used another organism, and not in the table's order.

Column: Supplementaryfile1.docx-0-
Genes (6): IFNA1 IL17A IL2 IL4 IL6 TNF
